Source: Rummagene, which extracts columns of genes from supplementary tables. Genes are given as human symbols even where the study used another organism, and not in the table's order.

Genes (8): ANGPT1, ANGPT2, FLT1, GAPDH, NTN1, PECAM1, ROBO2, SLIT3
Column: v1.xml-TABLE_1-Target

Paper: PMC8386046
